Paper: PMC11202113
Source: Rummagene, which extracts columns of genes from supplementary tables. Genes are given as human symbols even where the study used another organism, and not in the table's order.

Column: yjbm_97_2_179.nxml-Table_1-Protein
Genes (13): KCNAB2, AKR1C3, AKR1B1, AKR1D1, AKR1C2, KCNAB3, AKR7A3, AKR1B10, AKR1C4, AKR1C1, AKR1A1, AKR7A2, KCNAB1
